Gene lists read by software from the paper's tables and supplementary files (Rummagene). Names were converted to human gene symbols, whatever the organism studied; row order is not kept.

Genes (22): BRCA1, CCNA2, CCND1, CD274, CDKN2A, CRP, EGFR, ERCC1, FDXR, IL6R, LRATD2, MLH1, MMS19, MT3, MUC4, PITX2, PTGS2, PTPN6, RAD51, REG1A, SFN, SGTA
Column: 12885_2021_Article_8647.nxml--Biomarkers
Caption: the importances of those 17 prognostic molecules were weighted by their occurrence frequencies. Table **2**  The top 5 important molecules identified by each machine learning algorithmSFNPIK3CACD44VEGFAPTGS2

Genes (5): CD44, EGFR, RAC3, SFN, TP53
Column: 12885_2021_Article_8647.nxml--Weak_classifiers

Genes (5): CD44, PTGS2, SFN, TRAM1, VEGFA
Column: 12885_2021_Article_8647.nxml--Strong_classifiers

Genes (5): CCND1, CD44, MDM2, PTGS2, SFN
Column: 12885_2021_Article_8647.nxml--Unnamed_3

Genes (5): MDM2, PIK3CA, PTGS2, RAC3, SFN
Column: 12885_2021_Article_8647.nxml--Unnamed_4

Genes (5): CD44, PIK3CA, PTGS2, SFN, VEGFA
Column: 12885_2021_Article_8647.nxml--Unnamed_5

Paper: PMC8351329
